Paper: PMC6009060
Gene lists read by software from the paper's tables and supplementary files (Rummagene). Names were converted to human gene symbols, whatever the organism studied; row order is not kept.

Column: 12957_2018_Article_1409.nxml--Gene; 12957_2018_Article_1409.nxml--Genes
Caption: obtained for hub genes. Different hub genes regulated by TFs are shown in Table **7**  The transcription factors of hub genesARNANOGSOX2EP300PPARGSALL4TCF3EZH2FLI1FOXP1GATA2HSF1NFE2L2NR1H3POU3F2POU5F1PRDM14RUNX1RUNX2SMAD4SPI1SUZ12TCF4TP53TP63
Genes (11): MMP7 SERPINH1 SPP1 COL4A1 THBS2 COL1A2 COL6A3 COL3A1 VCAN SPARC COL1A1

Column: 12957_2018_Article_1409.nxml--TFs
Genes (25): RUNX2 HSF1 AR POU3F2 EZH2 GATA2 PRDM14 SMAD4 FLI1 PPARG TCF3 NR1H3 RUNX1 FOXP1 TP63 SOX2 SPI1 SUZ12 TCF4 POU5F1 SALL4 TP53 NANOG NFE2L2 EP300
